Paper: PMC8110188
Gene lists read by software from the paper's tables and supplementary files (Rummagene). Names were converted to human gene symbols, whatever the organism studied; row order is not kept.

Column: IPHB_59_1917627.nxml--Batch_no_1
Caption: Co., Ltd (Shijiazhuang, China); the lot number and liquid chromatography profile is shown in **Table 1**  Detailed information about 43 batches of LHQW samplesS16S17S18S19S20S21S22S23S24S25S26S27S28S29S30
Genes (14): FAU RPS16 RPS17 RPS18 RPS19 RPS20 RPS21 RPS23 RPS24 RPS25 RPS26 RPS27 RPS28 RPS29
